Paper: PMC9448938
Source: Rummagene, which extracts columns of genes from supplementary tables. Genes are given as human symbols even where the study used another organism, and not in the table's order.

Column: main.nxml--Control_group
Caption: control group (7 cases) and the protein-energy malnutrition group (7 cases), as seen on **Tables 3**  Count of filiform papillae on the anterior region of the tongue by unit area (2.3 cm2). Magnification - 100x; control group (electron microscopy)C1C2C3C4C5C6C7AverageStandard deviationSumSum of squares
Genes (6): C7, C3, C5, C6, C2, C4A
